Paper: PMC4424816
Gene lists read by software from the paper's tables and supplementary files (Rummagene). Names were converted to human gene symbols, whatever the organism studied; row order is not kept.

Column: ki2014395x4.xls-sheet1-Unnamed_0
Caption: Click here for additional data file
Genes (14): APOM IGBP1 TK1 IL15RA MICB INSM1 ARHGAP17 IL33R SMAD3 YPEL2 IRF4 IL10RA AURKB MAOA

Column: ki2014395x5.xls-sheet1-Legend_M_markers_from_the_original_studies_P_presence_of_the_markers_in_other_gene_lists
Caption: Click here for additional data file
Genes (197): GJB6 NR2F1 ASPM CNN3 AKR1C1 HS3ST1 BIRC3 ARPC3 SLC25A24 CCNB2 ADAM28 CNOT2 FCER2 FERMT2 RAB30 PLXNB1 CD22 GNG7 MAP4K4 HLA-C SH2D1B ZNF264 ANPEP HBD KRT18 SCARB2 MAP2K1 ANXA2 IGLL1 DUSP6 PTEN CD200 ZWILCH MYCN SOX3 TSPAN13 BTLA PXDN PYGL RPS21 QRSL1 DTX1 CCL20 BACE2 GPR183 ITM2B IFI30 FN1 STRBP HLA-DRB1 MAN1A2 CD9 AKIRIN2 PLPP2 SPTLC2 SLC29A1 PLEKHG1 SP5 MRC2 PCDH9 PISD IRS2 STAP1 IL2RG ID3 ARID5B BLNK DEPDC1 TLR5 CD72 RFC1 SLC38A6 ZNF606 SLC8A1 SPON1 ASB2 IL13RA2 TMTC3 JCHAIN FCN1 SDHB AFP NKG7 ITGB2 VPREB3 FCRL2 CORO1C MS4A1 TALDO1 SELENOT SYNGR3 IGK TACC2 BEX3 BUB1B EVI2A PODXL AURKA VPS26B TLE4 IGFBP3 CTSH BCL11A DHRS2 NCAPH FOXP3 CDH2 TUBB2A IKZF3 RTN3 CLC CCN2 DPYD INPP5E CD79B IGL NPC2 S100A10 HBA1 HLA-DOB AKR1C3 PTGR1 PARVG BATF3 CD163 SERPINA5 COL3A1 TK1 RAB11FIP3 AREG IRF1 DES MZB1 NTN3 IL36R PFN2 CHEK1 PLOD3 TCL1A CD19 FCRL1 RHOH ATP6V1B2 SWAP70 IRF4 RASGRP1 MTHFD2 CASP5 CCL4 PNOC TSPAN3 IFITM3 CCN1 PEX3 FCRL5 LGMN LTBP4 PCP4 CLEC12A CTSL FCRLA CDA CCL4L1 C1S HLA-DOA TBX3 RGN MXD1 KIFC3 PRCP FNBP4 ELF3 PIR ANXA5 EGR1 PTGDS RFC4 AKR1C2 PPT1 NIBAN3 HBB AFF3 PLPP5 BLK CD79A CCNB1 SMS STEAP1 MAPK9 SERPINA3 EBF1 RPS5 BANK1 RBFOX2 CD53 NCAPG2 GAGE2A

Column: ki2014395x13.xls-sheet1-Symbol
Caption: Click here for additional data file
Genes (198): JUNB SGCE RNF114 SAMHD1 CD79B LGMN CD38 ZFP36 PRKD1 ID3 YARS1 PIM1 MZB1 CTSS RFC4 AKR1C3 TCF4 IMPA2 PRKCE HLA-DMB CRTAP LILRB2 CD79A LTBP3 PMP22 SLC11A1 FANCG ZC3H11A SLC40A1 IL12RB2 LTF CCL26 HERPUD1 GSTT1 TCL1A PSMA3 TMEM97 DPP8 RUNX1 HCLS1 AKIRIN2 CTSB BIRC5 PLBD1 TPST2 NPTN PPBP CDKN3 ARHGEF10 CD28 OXCT1 CAMP BCL7A RGS1 RPS21 SOCS3 MS4A1 SLC29A1 SPTBN1 ANPEP STOML2 PSTPIP2 UBE2T PTAFR HINT1 ADAM28 CTSD LTBR TGFB3 ABCB1 PBK PALM2AKAP2 CD320 GOT1 GRN TRIM13 ALDH7A1 DDR1 TLR4 FMO1 CD22 NFATC1 F13A1 UGT8 DNMT1 PSMB4 TRAF5 CD40 RHOH IL17RB SNRPC PCDH9 LMO2 RPS6 AFF3 HLA-DPB1 EPS15 SPTLC2 FOS SLAMF1 GADD45A CCR2 PLCL2 LGALS3 CKS2 BACE2 RPS27A HLA-DOA MAX COX6A1 IRF4 NDUFA13 TOP2B CXXC1 SNAP23 PSMB1 MIF IL21R MB PSMC6 MAD2L1 DUSP1 TLR8 LDHB CD52 DKK3 SYK LTBP1 CENPM MELK CD163 POLR2D CD83 NUF2 CD24 ARF3 MAP2K1 GDAP1 IK ENPP2 CDC20 KLF10 DPEP1 CFAP20 BLM PKM COX6C C1QBP SSR4 YWHAE RPA3 MAFB ITGAE FCER2 LSP1 OSTF1 ITGB2 FCRL2 HCK CCR6 IGLL1 CALD1 GLDC ANXA2R IRAK3 CCNB2 HLX ASPM CD302 HLTF TRA2B HSF2 CREB3 BLNK STK17A DDX51 CENPE ECE1 HSPA4 WRNIP1 KRT18 COX17 TP63 ITGAM GPR183 IL7 MCL1 TRAF3 LAMTOR5 NDUFC2 NCOA4 LHFPL2 PLAT APEX1 LIPA BLK GPX7 CTLA4

Column: ki2014395x13.xls-sheet1-ENSEMBL
Caption: Click here for additional data file
Genes (195): PSTPIP2 JUNB MAD2L1 ZFP36 NPTN NUF2 SLC11A1 HLA-DOA TOP2B TCL1A PRKD1 SPTBN1 ITGAM HSPA4 PMP22 EPS15 HSF2 LILRB2 NDUFC2 MAX GRN LBHD1 ZC3H11A CD38 DUSP1 BLNK STK17A IRAK3 ANPEP POLR2D PBK COX17 CCR6 TMEM97 CD28 LAMTOR5 YARS1 PRKCE BLM TLR4 PIM1 CENPM AKR1C3 TRIM13 CREB3 KRT18 SGCE APEX1 PSMB4 ASPM ARF3 IK BACE2 IRF4 RNF114 ENPP2 OXCT1 LMO2 MIF LTBP3 CCL26 CCR2 LDHB MZB1 CD79A FMO1 OSTF1 ABCB1 CKS2 HCLS1 DKK3 AFF3 UBE2T PLAT CAMP LGMN FOS WRNIP1 FCER2 ARHGEF10 FCRL2 CCNB2 HLTF CD320 CD79B ADAM28 TRA2B PSMC6 DPEP1 TGFB3 IGLL1 LHFPL2 GPX7 PKM BIRC5 GLDC IL7 TCF4 ID3 TRAF5 BLK NFATC1 MELK HLA-DMB LTBP1 IL21R LGALS3 CTLA4 RUNX1 PTAFR CALD1 CXXC1 DNMT1 CTSD ITGB2 RPA3 DPP8 TPST2 IL12RB2 CENPE MB MAP2K1 ALDH7A1 RPS6 CDC20 STOML2 SPTLC2 CRTAP GDAP1 F13A1 YWHAE ITGAE LTBR RFC4 LTF PSMA3 SYK SNAP23 FANCG ANXA2R PCDH9 SNRPC KLF10 LIPA BCL7A HLX SSR4 GADD45A RGS1 PPBP CD40 SOCS3 MS4A1 RPS27A CTSS MCL1 TP63 CTSB SLC29A1 TLR8 DDR1 HLA-DPB1 ECE1 HERPUD1 TRAF3 SLAMF1 IL17RB IMPA2 LSP1 DDX51 CD83 CD22 PLCL2 COX6C PLBD1 HINT1 UGT8 GOT1 NDUFA13 RPS21 AKIRIN2 COX6A1 C1QBP GPR183 MAFB CFAP20 CD163 CDKN3 PSMB1 SLC40A1 CD302 RHOH HCK CD52 SAMHD1

Column: ki2014395x9.xls-sheet1-CLUSTER
Caption: Click here for additional data file
Genes (7): KRT10 KRT5 KRT7 KRT9 KRT1 KRT4 KRT3

Column: ki2014395x8.xls-sheet1-Symbol
Caption: Click here for additional data file
Genes (591): COX17 FCRL2 VIPAS39 IL2RA NSD2 CSF2RA MCFD2 TGFBI IL27RA RAB5B SERPINA5 SRM NDUFA13 TNFRSF8 NELFCD NCOA4 DPYD USP18 NEK2 CCR6 FST RNF130 HLA-DPB1 DPP4 PLA2G4A CENPM DHX8 ITGAM HLA-DMB MYC EIF4E2 IQGAP1 LTBP4 MNX1 GMPS ATF4 PRPS2 EIF4H ALDOB TCF3 OSTF1 LAMTOR5 CD53 CCL1 LAIR1 FOXM1 CCNB2 PRKDC POSTN LMO4 CDH1 IRF4 PRDX3 RABGAP1 FCN2 HDAC9 GLG1 WRNIP1 VCAN PMP22 CENPF FOXD1 SATB1 MX2 PLA2G7 CD48 NDUFC2 APOH MKI67 AKAP4 MITF H1-0 ATP1A1 PSMB1 POLR2D MS4A1 CARD11 FUBP1 AURKA LSP1 PRG4 FYB1 HLA-E TUBA1B SAMHD1 IFI27 MAP1B FBXO9 AURKB ACTG2 CD68 ANK3 LMO2 BAK1 EEF1D GFRA1 TMEM97 DNAJA1 BOLA2 OXCT1 NPTN CD52 GLDC CXXC1 RND3 LILRB4 SMARCC2 EDN1 SNRPC KCNN3 ADGRE1 CTBP2 KYNU IGLL1 ANXA5 PCDH9 DAP MAP3K20 CD28 LILRB5 HS3ST1 SKI CD5 HMMR PFN2 BCAP31 CDC50B TSC22D1 TCF7 CREB3 PTPA LEF1 AQP2 ACOX3 SLC29A1 CD6 IL10RB TUSC2 PRKCZ TLR8 CHEK1 COX6C PLK4 SCD GPNMB RUNX1 MAPK1 BUB1 MARCO NRP1 ACVRL1 PLK2 PCLAF HNMT FAT1 PSME1 C1QBP ATP11A COL6A3 PRKCB CTSD LAT SLC7A7 MMP2 LCK PILRB IL10RA TSPAN7 S1PR1 UBA52 LILRB2 UGT8 TRAF2 SPTLC2 PTH EPCAM GPX3 COPS6 TRAF3 ISG15 PSMA3 RSL1D1 WNT5A MAL LIMK1 COL3A1 RHOA EFEMP1 IPO9 SDC1 RRAS ATP5MC3 MAX AKR1B1 GOLPH3 KHK TNFAIP2 FANCG CDK2 IRF5 CLEC10A LTB GCH1 GPX7 UCKL1 ID3 INSR COXFA4 CD37 HLA-DQA1 PECAM1 CPNE3 COL15A1 IRAK1 HLA-DOA BIRC5 LIPA SLAMF1 CD14 PTGR1 A2M ITGB2 S100A1 YWHAE CTSB FGR DRG1 PRKAR1A TNFRSF1B COX6A1 CCT2 SURF6 PLBD1 MAP2K2 IRF8 TRAF1 AFF3 ALDH1A1 HSPA4 CCND1 IL33R GTF2A2 DDX51 CLIC4 MTHFD2 FUS LTA4H TRIP6 RBL2 CCR2 GPC6 INHBA PRKD1 HLA-DRA PDGFRA MPRIP PALM2AKAP2 ATF6 POMC RNF4 BTK SGCD ANXA4 TCL1A LGALS1 FGL2 AKR1C1 ANG SOD1 CD83 TYMS CHCHD10 OS9 KDSR HAS2 MELK KMT2A BCL2 CASP1 PLCL2 HMOX1 TBC1D9 CDH2 OLFM1 RNF114 SKP1 CSF1R MZB1 SERPINB9 ST13 GRN ENSA DGKA CRTAP CD40 CD79B IK KRT18 FABP1 AKR1C3 RNASE2 TNFSF10 TNNT1 TAF15 TNFSF13 DIRAS3 NME1 SPTBN1 ANXA2R RRM2 JAK1 SULT2A1 IL16 IMPA2 FBP1 LTBP3 PTK2 PTMA BCL7A LAP3 DKK3 IL4 IFI44L PEPD CXCR6 CD74 STMN1 TFPI2 CLEC3B RHOH IFNAR1 CDC16 PSMB4 CD274 SLC7A11 PTTG1 TBXAS1 SESN1 ITK LPCAT3 TNFSF4 TKT RHOB HSPA5 NECTIN2 CD180 HS3ST3B1 PRPF6 MYD88 HCCS YARS1 CXCL13 HMGB3 PDLIM5 IKZF1 EVI2A TICAM2 PLSCR1 COPE SYK AQP3 CD163 DUSP5 COL4A4 HCK CPE LDHB COL4A5 CD86 APOM ATP5F1B CEBPD TNFRSF25 DNTT ADAM23 PGF U2AF1 DHX9 CCND3 SPON1 LAMB2 GBP1 CLTC ITGAE CD38 DUSP6 CREG1 FLT3 ELOC ASF1A ROR1 CTSF CD24 CYFIP2 IWS1 CYTH1 BCL2L13 FLT3LG TMEFF1 MAP3K10 CCL26 CDC20 ERG PAX6 HDLBP EPS15 PLAT CSK CNN3 TOP2A SPINT1 HCLS1 MARCKSL1 F13A1 CCR7 CCR4 PIK3AP1 MYB EP400 CTNNB1 SNAP23 MEGF9 IL23A PGK1 NFKB1 BMPR2 HINT1 ANXA2 LYZ MRPL49 CISH S100A4 PBK LTBR TBCD KANK1 BAX PHLDA2 CAT UGT2B17 BLM PLXNB2 GATM HRAS ITGB8 BLK STAT2 COL6A2 CHLSN ROS1 TAPBP ASPM BACE2 MAPK1IP1L FGF7 VIM CYBA ATP6V1A PSME2 SLC25A24 GAPDH PLCB3 ALDH7A1 IGBP1 WARS1 GNAI2 MAGEA4 OAS1 CTNNA1 PSTPIP2 FHIP2B MAP2K1 UVRAG MMP3 SAR1B CTSV GPC3 KITLG CXCL12 TTR TM2D2 GSTT1 PKM ADH1B CD22 C3AR1 HOXB2 JAG2 CKS2 SIPA1 CENPE NUF2 BEX3 CD302 CCR1 SNRPN CTSS CDKN1C MAFB IL15 TUBG1 CD40LG SFTPD IGFBP5 SPP1 HLA-DMA NCAPG EPHA2 HGF BIRC6 LGMN COX7B CUX1 TFEC RBP4 GTF2I MYBL2 CXADR IL12A MAN2B1 RUNX1T1 SELE DDX24 PSMD2 MXD4 UBR4 STAT1 RFC4 NFATC1 DYNC1I1 RNASE1 CST3 FHIT CIITA IL7R RAC1 IKBKB BLNK BCAT1 SELPLG SAE1 MYO1D MTFR1L ARF3 CDH17 CFB CDKN3 PPARG RAC2 CD33 RTN4 PDCD7 CASP7 ACER3 TLR4 TIMP4 IL24 COPG1 COL11A1 TCF4 PIP5K1A ARMC9 HLA-DRB4 MIF SPOCK1 TMBIM6 MGST1 SMAD3 SERPINC1 IFI30 CD247 BDNF EGR4 DAPK1 IL13RA2 LHFPL2 RBBP6 ATP5F1C IRF2 SERPIND1 LEFTY2 APP TUBB CD4 SELENOP RPS21 TP53BP1 FCER2 TRAF5 ANXA1 TK1

Column: ki2014395x8.xls-sheet1-ENSEMBL
Caption: Click here for additional data file
Genes (581): LSP1 BCL2 LGALS1 RSL1D1 AKR1C1 CDC20 PIK3AP1 DHX9 CD14 GOLPH3 WNT5A PSME1 AQP2 ATP1A1 KHK RND3 TP53BP1 ITGB8 HS3ST1 LTBP3 ID3 RBBP6 PRKCZ RTN4 CD302 CLTC PBK MMP2 ADGRE1 KMT2A TICAM2 SRM RABGAP1 SNRPC MAPK1 TMEFF1 AKR1C3 CHCHD10 APOM LAT CNN3 STMN1 TSC22D1 RUNX1T1 MTFR1L KYNU LPCAT3 CREG1 ARF3 HLA-DMB ASPM SIPA1 FCRL2 MYD88 TMEM97 PLCB3 INSR RFC4 CD274 ROS1 PLA2G7 FCN2 TK1 PSTPIP2 ANK3 LAP3 IL23A MAP1B HMMR TUBG1 PRKAR1A PTPA CXXC1 TNFRSF25 FYB1 FUS GBP1 CD163 ISG15 WRNIP1 NELFCD CD79B RNF114 IKBKB TCF7 ATP5F1B PIP5K1A GPC6 GAPDH TNFAIP2 ITGAM CST3 GRN ANXA1 OS9 IL27RA OLFM1 ASF1A EDN1 GCH1 CDK1 PLBD1 CENPE TUBA1B CTBP2 SLC7A7 TNNT1 MRPL49 TYMS INHBA SELPLG GPC3 EPHA2 SGCD SATB1 IRF8 RBL2 ARMC9 RHOA IL13RA2 UBA52 DDX51 COL6A2 CD247 GTF2A2 MZB1 IGFBP5 SURF6 SAMHD1 FUBP1 SNAP23 CD40 CD4 ATP11A LCK FLT3LG CCR4 CSF1R POSTN BLNK CAT IL10RB PILRB LILRB4 NUF2 CSK CXCR6 GNAI2 IK CD22 ACVRL1 APP PTK2 PDLIM5 PLXNB2 TNFRSF8 RHOH HLA-DPB1 CISH CDH1 ALDH7A1 CCR2 IL33R CCL1 NME1 HCK TLR8 SNRPN ATF6 MIF F13A1 COL3A1 CYBA TLR4 LHFPL2 PSMA3 CHEK1 LTA4H DUSP6 VIM IKZF1 MAP3K10 USP18 MAPK1IP1L GPX3 GLG1 SULT2A1 IFI44L SKP1 DDX24 PSMB4 SMAD3 TIMP4 HOXB2 NDUFA13 FCER2 TGFBI BCAP31 TOP2A CXCL12 CTSB BIRC6 PEPD FOXM1 ANXA2 MARCKSL1 PPARG APOH IRF4 CDC50B CTNNB1 MAP2K1 NFATC1 RRM2 RNF4 ATP6V1A TTR CD68 FGF7 LTBP4 IFNAR1 KCNN3 EVI2A UGT8 ANXA2R BIRC5 AKAP4 CD83 MAN2B1 MAL EPCAM RBP4 BCL2L13 PSME2 ST13 CD52 BOLA2 PLK4 NECTIN2 BACE2 CD40LG SCD KDSR COL4A5 TM2D2 GATM PFN2 IFI30 PLA2G4A TSPAN7 TNFSF13 CCNB2 EPS15 YWHAE CDK2 NFKB1 ITK SLAMF1 CD180 IRF2 MPRIP CYFIP2 UGT2B17 HSPA5 LMO2 CCR6 CTSS RUNX1 MAGEA4 SAE1 HDLBP CPE LMO4 BMPR2 CDKN1C LIMK1 HGF MNX1 BUB1 CD5 SYK BLK COPE CIITA IPO9 U2AF1 CHLSN CENPM CD48 HRAS HMOX1 SERPINA5 FBP1 IL15 PTH CDC16 PRPS2 HAS2 HSPA4 HCCS ADH1B IL10RA CYTH1 AKR1B1 FGL2 MGST1 IQGAP1 POMC S100A1 MEGF9 PLK2 FHIT LILRB5 ENSA LAMTOR5 PLAT PLSCR1 COX17 SOD1 SDC1 MXD4 HLA-DRA FANCG IRF5 S1PR1 IMPA2 RNF130 ELOC DRG1 JAK1 CSF2RA BCL7A VIPAS39 MYC KRT18 MAX MYBL2 IGBP1 TBCD NPTN LIPA PKM TUSC2 ANXA5 CPNE3 CASP7 SPOCK1 COX7B ALDH1A1 OAS1 FST MITF UCKL1 MYB ADAM23 LTB LGMN FLT3 TRAF2 TBC1D9 PGF TUBB PSMB1 DNTT RNASE2 IRAK1 PAX6 PRDX3 DNAJA1 SLC7A11 IL4 ROR1 MELK HDAC9 GPNMB CD6 CTSD CCDC152 ITGB2 BDNF IL12A HINT1 SPP1 ALDOB AFF3 OXCT1 SERPINC1 KITLG DAPK1 ATP5MC3 IL2RA MMP3 CRTAP SMARCC2 WARS1 H1-0 SPTLC2 LAMB2 NRP1 LEF1 SKI ERG PSMD2 DPP4 LEFTY2 CCR7 ANXA4 MYO1D CXADR EIF4H ITGAE A2M ATF4 IL7R HLA-E AQP3 BLM CLEC3B COX6A1 PGK1 BAK1 CDH2 TCL1A LDHB MTHFD2 STAT1 CEBPD NDUFC2 PRKD1 TNFSF4 MS4A1 HNMT CDH17 IL24 CD33 CD53 CASP1 SLC25A24 LAIR1 PCLAF ACER3 CD37 CCL26 TNFSF10 CARD11 SLC29A1 HS3ST3B1 TFEC AURKB C3AR1 LYZ RAB5B GMPS RNASE1 MAP3K20 RHOB PNP SPTBN1 FHIP2B CTSF PDCD7 DKK3 BCAT1 CFB SESN1 CCT2 AURKA CCR1 TFPI2 EFEMP1 RPS21 TCF4 PRG4 SPINT1 STAT2 RRAS HLA-DOA PTMA HLA-DMA IFI27 COL15A1 CCND1 IGLL1 NCAPG COL11A1 MCFD2 GPX7 CENPF CTNNA1 CTSV PRKCB COL4A4 BAX CXCL13 IL16 GLDC TRIP6 POLR2D COXFA4 PECAM1 SAR1B TRAF1 PTTG1 COX6C EGR4 GFRA1 SFTPD YARS1 C1QBP DPYD EIF4E2 DIRAS3 CD38 CLIC4 FBXO9 PCDH9 EEF1D PRPF6 LTBR DYNC1I1 CDKN3 TRAF5 HMGB3 KANK1 BEX3 TBXAS1 LILRB2 COL6A3 DGKA FAT1 ATP5F1C TCF3 SERPINB9 CCND3 TNFRSF1B HLA-DQA1 MAP2K2 FABP1 DHX8 ANG SERPIND1 MARCO VCAN PTGR1 CLEC10A ACTG2 SELE OSTF1 PLCL2 CKS2 MKI67 MX2 NSD2 PMP22 CD28 CD74 ACOX3 PDGFRA NEK2 DUSP5 RAC2 MAFB TKT COPS6 TRAF3 DAP S100A4 TMBIM6 COPG1 RAC1 UBR4 PHLDA2 CD86 IWS1 FGR CREB3 JAG2 HCLS1 UVRAG EP400 BTK
